Gene lists read by software from the paper's tables and supplementary files (Rummagene). Names were converted to human gene symbols, whatever the organism studied; row order is not kept.

Genes (9): CD1A C5 C6 C3 CD1D C4A C9 C2 C7
Column: 41467_2021_22931_MOESM8_ESM.xlsx-Figure4E-Unnamed_0

Paper: PMC8113267
